Paper: PMC6615076
Gene lists read by software from the paper's tables and supplementary files (Rummagene). Names were converted to human gene symbols, whatever the organism studied; row order is not kept.

Column: medscimonit-25-4819.nxml--Host_gene
Caption: 1H. The top 5 most significantly differentially expressed circRNAs and mRNAs are listed in **Table 2**  The top 5 up- and downregulated circRNAs in the 2 groupsSNORD10RBM23PDE4BB3GNTL1IFI30FAT3TTNITGA7LIFR
Genes (8): FAT3, IFI30, ITGA7, LIFR, PDE4B, QTGAL, RBM23, TTN
